Paper: PMC12505700
Source: Rummagene, which extracts columns of genes from supplementary tables. Genes are given as human symbols even where the study used another organism, and not in the table's order.

Column: 12884_2025_8232_MOESM2_ESM.xlsx-CD4_Tm_IS_VS_CD4_Tm_NIS-GeneName
Genes (16): CCL4 CCL5 CCR7 CD40LG CD69 CGA CLU HBZ ID2 KLRB1 PABPC1 PAGE4 RPS26 S100A4 TNF TXNIP

Column: 12884_2025_8232_MOESM2_ESM.xlsx-CD8_KLRC2_Teff_IS_VS_CD8_KLRC2-GeneName
Genes (19): C1QA C1QB CDKN1C CGA CITED2 COL1A1 COL3A1 FSTL3 GAPDH GZMB KRT18 KRT19 KRT8 LDHA PAGE4 PEG10 SYTL3 TAGLN TIMP1

Column: 12884_2025_8232_MOESM2_ESM.xlsx-CD8_Tm_IS_VS_CD8_Tm_NIS-GeneName
Genes (18): CCL4 CCL4L2 CD69 CGA COL1A1 COL3A1 DUSP2 FN1 GZMB HOPX IFNG JUNB LDHA PAGE4 PEG10 PPP1R14B TIMP1 XCL1

Column: 12884_2025_8232_MOESM2_ESM.xlsx-Mon_IS_VS_Mon_NIS-GeneName
Genes (20): ALOX5AP APOC1 APOE BLVRB CEBPD CLEC10A CLEC5A COXFA4L3 FN1 HLA-DRB5 IFI27 IFI6 ISG15 LYVE1 MCEMP1 OLR1 PLIN2 SPP1 TGM2 ZFP36

Column: 12884_2025_8232_MOESM2_ESM.xlsx-M1_IS_VS_M1_NIS-GeneName
Genes (20): CCL3L3 CCL4L2 COXFA4L3 CTSD CX3CR1 CXCL10 CXCL9 FCGBP GBP1 HLA-DRB5 ISG15 KLF2 LGALS3 LGMN LY6E LYZ PLIN2 RNASE1 TNFSF10 VCAN

Column: 12884_2025_8232_MOESM2_ESM.xlsx-M2_IS_VS_M2_NIS-GeneName
Genes (20): ACP5 APOC1 CCL18 CCL2 COXFA4L3 CTSD CYBB F13A1 FN1 GCHFR HLA-DRB5 IFI6 KLF2 LYVE1 PLIN2 PLTP S100A8 S100A9 SPP1 VCAN
